Paper: PMC9953098
Source: Rummagene, which extracts columns of genes from supplementary tables. Genes are given as human symbols even where the study used another organism, and not in the table's order.

Column: biology-12-00249.nxml--Gene_Symbol
Caption: CA, USA. Specific ovine cDNAs were amplified by PCR using the primers shown in **Table 1**  Primer pair sequences used for Real-Time PCRACTBMT-1ADSG2SLC30A2BMP15CYP19A1NOS2IGFBP2IHH
Genes (9): ACTB BMP15 CYP19A1 DSG2 IGFBP2 IHH MT1A NOS2 SLC30A2
